Gene lists read by software from the paper's tables and supplementary files (Rummagene). Names were converted to human gene symbols, whatever the organism studied; row order is not kept.

Genes (6): CD4 CD8A IL17A IL2 KLRB1 TNF
Column: KONI_A_2312631_SM4580.docx-2-Panel_2

Paper: PMC10854269
